Gene lists read by software from the paper's tables and supplementary files (Rummagene). Names were converted to human gene symbols, whatever the organism studied; row order is not kept.

Genes (11): IFIH1, ACTB, IRF1, STAT2, EIF2AK2, OAS2, BST2, STAT1, IFI27, ADAR, OAS1
Column: ol-28-03-14571.nxml-Table_II-Primer

Paper: PMC11287107
